Source: Rummagene, which extracts columns of genes from supplementary tables. Genes are given as human symbols even where the study used another organism, and not in the table's order.

Genes (12): CHAMP1, TMTC2, SENP6, CNOT6L, JAG1, DCAF15, FCRLB, CEBPD, FAABTP, BSN, GLRX3, FH
Column: 12931_2024_Article_2955.nxml-Table_2-Gene

Genes (19): SEMA3F, NAGK, SLC40A1, LIN9, INTS1, NOD2, H4C8, MARVELD1, FOXD1, NEGR1, EFNB2, PITX3, PRDM1, FBRSL1, YTHDC1, HOPX, FADS2, AKAP5, ATP11A
Column: 12931_2024_2955_MOESM1_ESM.pdf-1-Unnamed_1

Paper: PMC11386081
